Paper: PMC8376978
Gene lists read by software from the paper's tables and supplementary files (Rummagene). Names were converted to human gene symbols, whatever the organism studied; row order is not kept.

Column: 41420_2021_585_MOESM2_ESM.docx-0-Gene
Caption: All primer sequences of human PSMC2 during this assay are displayed in Supplementary Table **S2**  Table S2
Genes (22): CAV1 CCNA2 CCND3 CDK5R1 CUL3 EGFR EGR1 EIF4E FOS FOXO1 GAPDH IRS1 ITGA6 MRAS PPP2CA PPP2R5E PRKACB PSMC2 PTGS2 SMAD2 TGFBR1 UBE2N
